Paper: PMC12328239
Source: Rummagene, which extracts columns of genes from supplementary tables. Genes are given as human symbols even where the study used another organism, and not in the table's order.

Column: 41586_2025_9212_MOESM1_ESM.pdf-6-Target_genes
Genes (27): AK4 ALDOA CD9 CLU DUSP4 EGR1 FOS FOSB HIF1A JUN JUNB KLRC1 MT1E MT2A NFKBIA NR4A2 PDCD1 PKM RBPJ RGS1 RGS16 RGS2 SH2D2A SOCS1 TNFAIP3 TPI1 ZMIZ1
